Paper: PMC9339520
Source: Rummagene, which extracts columns of genes from supplementary tables. Genes are given as human symbols even where the study used another organism, and not in the table's order.

Column: v1.xml-Table_1-Gene
Genes (16): CA9 DRICH1 EBF2 EGR1 EGR2 EGR3 ERVH48-1 HCAR3 HTR3E IL6 MT1G MUCL3 PLPPR1 SERPINA9 SERPINB4 SYN2

Column: v1.xml-Table_2-GENE_SYMBOL
Genes (22): ARTN CA9 CERCAM CHRNA3 DRICH1 EBF2 EGR1 ERVH48-1 HCAR3 HPCA IL6 JPH1 MT1G MUCL3 MYO16 PPIAL4G SERPINA9 SERPINB4 SFTPA2 TAGLN3 TOMM20L ZNF804A

Column: v1.xml-Table_3-GENE_SYMBOL
Genes (27): ADAMTSL2 AGBL4 ALLC CCDC102B CFAP99 CPA4 CXCL10 HOXA6 HR HTR3E IRAG2 LRATD2 PLPPR1 PRXL2A RCAN2 SCG2 SPN SYN2 SYTL5 TCERG1L TEC TEKT2 TEX14 TIGIT TJP3 TNFSF10 TSPAN2
